Source: Rummagene, which extracts columns of genes from supplementary tables. Genes are given as human symbols even where the study used another organism, and not in the table's order.

Genes (99): ABCC3, ADAM12, ANXA1, ANXA2, C1R, CA3, CD248, CFI, CHI3L1, CHI3L2, CHRNA9, CLCF1, CLEC5A, CLIC1, COL1A1, COL1A2, COL4A1, COL4A2, COL5A1, COL5A2, COL6A2, COL8A1, COXFA4L3, CTHRC1, EMILIN2, EMP3, ESM1, FMOD, FOSL1, G0S2, GALNT5, GDF15, GPRC5A, GPX8, HOXA1, HOXA3, HOXA4, HOXA5, HOXB3, HOXC10, HOXC6, HOXD11, HTRA3, IBSP, IGFBP2, ITGB3, KDELR3, KIAA0040, LIF, LOX, LOXL1, LSP1, LTF, LUM, MAP1LC3C, MAP3K7CL, MCUB, MMP9, NNMT, NOX4, OCIAD2, OR51E1, OTP, PCOLCE, PDLIM1, PDPN, PHLDA2, PLA2G2A, PLAT, PLAU, PLEK2, PLP2, POSTN, PTX3, RAB42, RBP1, SAA1, SERPINA3, SERPINA5, SERPINE1, SERPINH1, SH2D4A, SHOX2, SOCS3, SPON2, SRPX2, STC1, STEAP3, TAGLN2, TIMP1, TMEM71, TMT1B, TNFAIP6, TNFRSF11B, TNFRSF12A, TRPM8, TUBA1C, VAV3, VIM
Column: DataSheet_1.csv--Commongene
Caption: The original contributions presented in the study are included in the article/ **Supplementary Material**  Click here for additional data file

Genes (185): ABCC3, ACTN1, ADAM12, ADAMTSL4, ANG, ANXA1, ANXA2, ARAP3, ARHGAP18, B3GNT5, BACE2, BCAT1, BCL3, BGN, C1R, C1RL, C1S, C1orf54, CA3, CAVIN1, CD248, CD58, CFI, CHI3L1, CHI3L2, CHRNA9, CISH, CLCF1, CLEC18B, CLEC5A, CLIC1, COL1A1, COL1A2, COL4A1, COL4A2, COL5A1, COL5A2, COL6A2, COL8A1, COXFA4L3, CTHRC1, DIRAS3, DPYD, EFEMP2, EMILIN1, EMILIN2, EMP3, ESM1, EVA1B, FAM114A1, FAM20C, FBXO39, FKBP9, FMOD, FN1, FOSL1, FSTL1, G0S2, GADD45A, GALNT5, GDF15, GNG12, GPRC5A, GPX8, HFE, HOXA1, HOXA3, HOXA4, HOXA5, HOXB3, HOXC10, HOXC6, HOXD11, HTRA3, IBSP, IFT56, IGFBP2, IGFBP7, ISG20, ITGA5, ITGB3, KDELR3, KIAA0040, LAMC1, LCTL, LDHA, LGALS1, LGALS3, LIF, LOX, LOXL1, LSP1, LTF, LUM, LXN, MAP1LC3C, MAP3K7CL, MARVELD1, MCUB, MMP11, MMP14, MMP9, MR1, MRC2, MSN, NAMPT, NIBAN1, NNMT, NOX4, NSUN7, OCIAD2, OR51E1, OSMR, OTP, PCOLCE, PDLIM1, PDPN, PHETA2, PHLDA2, PLA2G2A, PLAT, PLAU, PLEK2, PLIN2, PLP2, POGLUT3, POSTN, PPIC, PRICKLE3, PSRC1, PTGIR, PTX3, PYGL, RAB34, RAB42, RBP1, RDH10, S100A6, SAA1, SERPINA3, SERPINA5, SERPINE1, SERPING1, SERPINH1, SH2D2A, SH2D4A, SHOX2, SLC25A24, SLC27A3, SLC43A3, SMAGP, SMIM3, SOCS1, SOCS3, SOD2, SPAG4, SPON2, SPRY1, SRPX2, STC1, STEAP3, TAGLN2, TCAF2, TEAD3, TIMP1, TMEM154, TMEM255B, TMEM71, TMSB10, TMT1B, TNFAIP6, TNFRSF11B, TNFRSF12A, TNFRSF1A, TPRG1, TRPM8, TUBA1C, TUBB6, UPP1, VAMP5, VASN, VAV3, VDR, VEGFA, VIM
Column: DataSheet_2.csv--Hubgene_WGCNA_turquoise
Caption: Click here for additional data file

Paper: PMC10117932
